Paper: PMC8568894 (part 3 of 3)
Gene lists read by software from the paper's tables and supplementary files (Rummagene). Names were converted to human gene symbols, whatever the organism studied; row order is not kept.

Column: 41467_2021_26612_MOESM4_ESM.xlsx-SupplementaryData2-DEgenes_AD1D-GeneName
Caption: we identified genes that displayed differential regulation by KLF5 and/or ligand-activated AR (Supplementary Data **2**)  Supplementary Data 2
Genes (689): A4GALT, ABCA2, ABCB8, ABCC4, ACOT11, ACSS2, ADAM15, ADAMTS4, ADGRA2, ADGRB2, ADGRE5, ADGRG2, AGPAT4, AGR2, AHDC1, AHNAK, AIDA, AJUBA, AK7, AKR1B10, AKR7A3, ALDH1A1, ALDH1L2, ALDH3B1, ALDH4A1, ALOX15B, ALPG, ALPK1, ALS2CL, AMZ1, ANTXR1, ANXA1, ANXA11, AP2A1, APEH, APLP1, APOD, APOL3, AQP3, ARAP3, ARHGAP10, ARHGDIG, ARHGEF10L, ARHGEF28, ARL16, ARL6IP1, ARL8B, ARMC12, ARSI, ASAP3, ATG12, ATG16L2, ATL3, ATOSB, ATP1A1, ATP2A3, ATP2B4, ATP8B3, AZGP1, B3GALNT1, B3GALT4, BCAT2, BCORL1, BEST2, BGN, BIRC3, BLVRA, BLVRB, BMPR1B, BSPRY, BST2, BTNL9, C11orf58, C3, CALHM2, CAMTA2, CAND2, CAPG, CAPN1, CARD19, CBLC, CBX3, CCK, CCNB1, CCNP, CD109, CD164L2, CD44, CD6, CDA, CDC14A, CDCA7, CDH15, CDH3, CDK16, CEACAM16, CELSR2, CEP135, CES3, CHRM3, CHRNA10, CHRNA4, CHST15, CHST2, CILP2, CIMIP2B, CKMT1B, CLDN4, CLDN7, CLIC1, CLIC3, CNOT7, COASY, COG3, COL6A1, COL6A2, CORO6, COX6B2, CPNE4, CPT1C, CPXM1, CRCP, CREB3L1, CREB5, CRYAB, CSNK1G1, CSPG4, CSRNP2, CSTPP1, CTSB, CUEDC2, CYB5R3, CYP1B1, CYP2S1, CYP3A5, CYP4B1, CYP4F12, CYP4F22, CYP4F3, DCAF13, DCPS, DDX10, DENND2D, DENND3, DGAT1, DGKA, DGKQ, DHRS3, DHX9, DLL1, DMKN, DNAH2, DNAJA1, DNAJB9, DNAJC2, DNASE2, DNHD1, DOCK6, DOK3, DOP1A, DPH3, DQX1, DSG2, DSP, EAF2, ECD, EDNRA, EEF2K, EFNB1, EFS, EGR1, EHBP1L1, EHD2, EIF2B4, EIF3J, EIF4E, EIF4G2, EIF5, ELAPOR1, ELFN1, ELL2, ELMO3, ELOVL3, EML2, EMP1, EMP2, EMP3, ENO2, ENPP1, ENTPD2, ENTPD8, ENY2, EPB41L1, EPB41L4B, EPHA8, ERBB2, ERBB3, ERN1, ERRFI1, ETNK2, FA2H, FAABTP, FADS6, FAIM, FAIM2, FAM114A1, FAM13B, FAM151B, FAM241B, FBLIM1, FBN3, FBXO27, FCHO1, FGFBP1, FHDC1, FIBCD1, FLNC, FMO5, FOS, FRY, FSD1, FSTL3, FXYD3, GADD45A, GALNT12, GAR1, GARIN5A, GDAP1, GFPT2, GFY, GGT1, GIPC3, GIPR, GJB1, GJB3, GLRX2, GOSR2, GPR108, GPR153, GPRC5A, GPX2, GRB7, GRIP2, GRK2, GRN, GSN, GSTM3, GUCY1B1, GUCY2D, GYG2, H2BC21, HBQ1, HECTD3, HES2, HEY1, HEYL, HHIPL2, HIP1, HLA-E, HLA-F, HNRNPA3, HNRNPH1, HNRNPU, HR, HS3ST6, HSD17B8, HSH2D, HSPA8, HSPB8, HSPG2, HYAL1, IDE, IFI27L2, IFRD1, IGFBP6, IL1RN, INAVA, INPP1, INPP5J, INSYN1, IQCB1, IQSEC2, IRF2, IRF5, ITGA3, ITGA5, ITGA7, ITGB4, ITM2C, ITPR3, JAK3, JUNB, KALRN, KASH5, KCNH3, KCNIP3, KCNJ11, KCNN1, KCNS3, KIF12, KIF17, KIF21B, KIRREL2, KITLG, KLF13, KLF5, KLHL23, KLK1, KLK10, KLK11, KLK13, KLK14, KLRG2, KPNA1, KPNA5, KRT14, KRT15, KRT16, KRT19, KRT6A, KRTCAP3, LAMB2, LAMB3, LANCL2, LANCL3, LASP1, LBH, LFNG, LGALS1, LGALS7, LGALS7B, LGI2, LLGL1, LMNA, LMTK3, LPAR5, LPCAT4, LRP10, LRRC10B, LRRC20, LRRK1, LTBP4, LY6E, LYNX1, MAP3K6, MAP3K8, MAP4, MAP4K2, MAPK11, MAPK13, MAPK4, MARCKSL1, MAST1, MBOAT2, MCUB, MDFI, MEF2D, MEIOB, METTL25B, MEX3A, MGST3, MICA, MIEN1, MISP, MISP3, MLKL, MMP15, MPIG6B, MPP2, MRC2, MSN, MUC13, MUC3A, MUC5B, MVP, MYADM, MYEOV, MYH14, MYO18A, MYO1A, MYORG, MYRF, NBL1, NBPF1, NDUFC2, NECTIN4, NEDD9, NEO1, NEURL1B, NFKB2, NGEF, NGFR, NHSL3, NIBAN2, NIFK, NINJ1, NIPAL3, NIPSNAP1, NKX3-1, NLRC5, NLRX1, NOD2, NOTCH3, NOTUM, NPAS2, NPHS1, NR2F1, NRP1, NRSN2, NUCB1, NUMA1, NXPH3, NYAP1, ODAD1, ODAD3, OGDH, OLFML2A, ORC5, OSBPL7, OXCT1, P4HTM, PCCB, PDGFA, PDIA5, PEA15, PER2, PFKP, PHF14, PHYHIP, PITPNM1, PITPNM3, PKP1, PLCB3, PLCD3, PLCL1, PLEK2, PLEKHG6, PLLP, PLP2, PLPP2, PLXDC2, POC5, POF1B, POGLUT1, POLD4, POLR3C, POM121L2, POU2F3, POU3F1, PPL, PPM1J, PPM1N, PPP1R12C, PPP1R1B, PPP1R9B, PREX2, PRICKLE3, PRKAB1, PRKCG, PRODH, PROM2, PRRX2, PRSS8, PSMA2, PSMG1, PTGDS, PTGS1, PTH2, PTK6, PTK7, PTP4A3, PTPN6, PTPRF, PTPRU, PUS7, PXN, PYGL, QRICH2, RAB11FIP1, RAB26, RABAC1, RAPGEFL1, RARG, RASA3, RASAL1, RASGEF1A, RASGRP2, RASSF1, RASSF3, RBMX, RCBTB2, RGCC, RGS11, RGS2, RINT1, RLIG1, RMDN2, RORB, RORC, RPAP1, RPS6KA1, RPS6KC1, RTKN2, RTN2, RWDD1, RYR1, S100A10, S100A11, S100A14, S100A16, S100A2, S100A4, S100A6, S100P, SAFB, SAFB2, SALL2, SC5D, SCGB2A2, SCUBE1, SDC3, SDC4, SDCBP2, SDHA, SEL1L3, SEMA3D, SEMA4B, SEMA6B, SERINC2, SERPINB5, SETD9, SFN, SGCA, SGSM1, SH2D5, SH3BGRL3, SHC1, SHISA7, SHKBP1, SIDT2, SIPA1, SIRPA, SIRT3, SLC15A2, SLC17A7, SLC25A23, SLC27A1, SLC2A10, SLC2A14, SLC2A4, SLC35E3, SLC35F2, SLC38A3, SLC43A1, SLC44A4, SLC46A3, SLC52A3, SLC66A2, SLC67A1, SLC7A8, SLITRK6, SLPI, SMC1B, SMIM10L2A, SMIM10L2B, SMIM14, SMIM24, SMPD3, SNCG, SOCS2, SP100, SPDYC, SPHK1, SPTBN4, SREBF2, SRPRB, SRRM3, SSR3, ST3GAL4, ST6GALNAC1, ST6GALNAC4, ST6GALNAC6, STAB1, STARD10, STARD4, STIM1, STN1, STOM, STXBP5L, SUPT20H, SURF2, SUSD2, SYNC, SYNCRIP, SYT5, SYT7, SYTL2, SYTL5, TACC2, TAF9B, TARS2, TCEA3, TDRKH, TECR, TENT5B, TERF2IP, TEX10, TEX35, TGFA, TGM3, THOC1, THSD7A, TIA1, TIMCC, TIMP1, TINAGL1, TINCR, TJP3, TK2, TLDC2, TMBIM1, TMC8, TMEM171, TMEM92, TMEM94, TMEM97, TMT1B, TNFAIP2, TNNC1, TNNI3, TNNT1, TNS4, TOP1, TOX, TPPP, TRA2A, TRAF7, TRAP1, TRIM29, TRIM49B, TRIM7, TRMU, TSHZ3, TSPAN1, TSPAN4, TSPYL4, TTC39A, TUBB4A, TXNL1, TYW5, UBE2F, UBE2J1, UBE2N, UFD1, UNC5B, UTS2B, VAMP7, VASP, VAV1, VMA12, VPS37C, VSIG10L, VSIR, VWA7, WASF2, WDTC1, WIPI1, WNT7B, WNT9A, XBP1, YBX2, ZBTB7B, ZDHHC6, ZFAND5, ZFP36, ZFR, ZG16B, ZNF185, ZNF195, ZNF22, ZNF385A, ZNF385B, ZNF473, ZNF708, ZNF710, ZNF75A, ZNF860, ZNHIT6, ZSWIM4

Column: 41467_2021_26612_MOESM5_ESM.xlsx-SupplementaryData3-DEgenes_AD1E-GeneID
Caption: Supplementary Data 3
Genes (496): A4GALT, ABCA12, ABCB8, ABHD17C, ACADVL, ADAM15, ADAM8, ADGRE5, ADGRL2, ADI1, AGPAT2, AGPAT4, AGR2, AHNAK, AIDA, AJUBA, AKAP12, AKR1B10, ALDH1L2, ALDH3B1, ALOX15B, ALPG, ALPK1, ALS2CL, ANKRD65, ANO9, ANTXR1, ANXA1, ANXA11, APOD, APOL3, AQP3, ARAP3, ARFGEF1, ARHGAP24, ARHGAP26, ARHGAP28, ARHGEF1, ARHGEF28, ARL4C, ATF3, ATOSB, ATP2A3, ATP2B3, ATP6V1C2, ATP8B2, ATP8B3, AVPI1, AZGP1, B4GALT1, BAIAP2L2, BAMBI, BLOC1S1, BMF, BST2, BTG1, BTNL9, C1orf167, C2orf15, CABLES1, CADM1, CALHM2, CAPG, CC2D2A, CCDC184, CCK, CCNP, CD109, CD164L2, CD44, CD55, CDA, CDCP1, CDH2, CDK14, CEACAM16, CELSR2, CEMIP, CEP126, CEP68, CES3, CFAP73, CHRD, CHRM3, CHRNA4, CHRNE, CHST2, CKMT1B, CLCF1, CLDN7, CLIC1, COBL, COLEC12, CORO6, COX6B2, CPT1C, CREB3L1, CRISPLD1, CRYAB, CSPG4, CSRNP2, CSTPP1, CYB5A, CYFIP2, CYP26B1, CYP3A5, CYP4B1, CYP4F12, CYP4F22, CYP4F3, DCP2, DENND2C, DENND2D, DEPTOR, DGKA, DGKQ, DLC1, DLL1, DLX5, DMKN, DMRTA1, DNAH5, DNHD1, DOCK6, DQX1, DSG2, DSP, DUSP2, EDIL3, EFNB1, EHBP1L1, ELMO3, EMP1, EMP2, ENOSF1, ENTPD8, EPS8L1, EPS8L3, ERBB2, ERBB3, ERRFI1, EVA1A, EXT1, FAIM2, FAM114A1, FAM117B, FAM171B, FAM177B, FASTK, FBLIM1, FGF13, FGFBP1, FIBCD1, FOLR1, FSD1, FSTL3, FUT4, FXYD3, GABBR1, GADD45A, GDAP1, GFI1, GFY, GIPR, GJB1, GJB3, GJB4, GJB5, GLRB, GPC6, GPD1L, GPR157, GPRC5A, GPX2, GRIA2, GRIP2, GSN, H2BC21, HHIPL2, HIP1, HMGN2, HR, HS3ST6, HSBP1L1, HSH2D, HSPA2, HYAL1, IER5, IL11, IL1RN, IL6R, INAVA, INF2, IQANK1, IQGAP2, IQGAP3, ITGA3, ITGA5, ITGA7, ITGB4, ITPR3, JUNB, KALRN, KANSL2, KCNH4, KCNK1, KCNN4, KIRREL2, KITLG, KLF13, KLF5, KLF6, KLK1, KLK10, KLK11, KLK13, KLK14, KLK2, KLK7, KRT14, KRT15, KRT16, KRT18, KRT19, KRT6A, KRTCAP3, LAD1, LAMB3, LAMC3, LANCL3, LAT2, LATS1, LBH, LCP1, LDLR, LEF1, LFNG, LGALS7, LGALS7B, LGR4, LGR5, LIFR, LIMCH1, LMNA, LPAR3, LPAR5, LPCAT4, LTBP4, LY6G6C, LYNX1, LYPD5, MALL, MAMSTR, MAN1A1, MAOB, MAP3K6, MAPK15, MARCKSL1, MBLAC2, MBOAT2, MDFI, MEF2D, MEX3A, MIA3, MID1, MISP, MMP1, MMRN2, MPIG6B, MROH7, MSN, MST1R, MTUS1, MUC15, MUC2, MUC5B, MVB12B, MVP, MYADM, MYCL, MYEOV, MYH14, MYO15A, MYO1A, MYO1C, MYORG, MYRF, NAAA, NAB1, NDFIP1, NECTIN4, NEURL1B, NFATC2IP, NGEF, NIBAN2, NKAIN2, NKX3-1, NLN, NLRX1, NOSTRIN, NOTCH3, NOTUM, NPR1, NR2F1, NR3C2, NR4A1, NRP1, NUDT4, NWD2, OAF, OBSCN, OGDH, OLFML2A, ONECUT3, OSBPL5, OSER1, OTULINL, OXCT1, OXTR, PAIP1, PARD3, PBX3, PCDH18, PCDHGA9, PDGFC, PDXK, PEAK1, PELI2, PHLDA2, PID1, PKP1, PLCD3, PLEC, PLEKHA6, PLIN2, PLK2, PLLP, PLPP2, PLXDC2, PLXNB2, POF1B, POLD4, POU3F2, PPM1N, PPP1CB, PPP1R1B, PREX2, PRICKLE3, PRKCG, PRODH, PRRX2, PSPH, PTAFR, PTGDS, PTK6, RAET1E, RAET1L, RAPGEFL1, RARB, RARG, RASA3, RASAL1, RASGEF1A, RASSF3, RCN2, RDH5, REEP1, RGS11, RIMS1, ROBO1, RORB, RTKN, RYR1, S100A10, S100A11, S100A14, S100A16, S100A2, S100A4, S100A6, S100P, SACK1E, SAMD11, SAP30L, SCGB2A2, SDC1, SDCBP2, SEL1L3, SEMA3D, SEMA6A, SERPINB5, SERPINF1, SERTAD1, SESN3, SFMBT1, SFN, SGMS1, SH2D3A, SH3TC2, SHC1, SIPA1, SIX2, SIX4, SLC16A9, SLC26A5, SLC27A1, SLC2A10, SLC2A4, SLC35F1, SLC44A4, SLC4A9, SLC52A3, SLC66A2, SLC67A1, SLC7A8, SLFN13, SLIT2, SLPI, SMARCE1, SMPD3, SNCG, SOCS2, SP100, SPTSSB, SSBP2, ST3GAL4, STARD10, STARD4, STIM1, SUMO3, SYNC, SYP, SYT5, SYT7, SYTL4, SYTL5, TACC2, TAF9B, TAS2R20, TBATA, TERF2IP, TEX35, TGM3, THEMIS2, THRB, THSD7A, TIA1, TIMP1, TINCR, TLCD3B, TLDC2, TMBIM1, TMC7, TMEM106B, TMEM150C, TMEM171, TMEM94, TMT1A, TMT1B, TNFRSF12A, TNFRSF18, TNNC1, TNNT1, TNS2, TP53I11, TRAK1, TRIM29, TRIM9, TSC22D1, TSPYL4, TTC39A, TUBB6, UBE2N, UBE2V1, UNC13A, USP46, UTS2B, VASP, VCL, VDR, VILL, VSIG10L, VSIR, VWA7, YBX2, ZBTB7B, ZC3H12A, ZG16B, ZIC2, ZIC5, ZNF217, ZNF22, ZNF254, ZNF33B, ZNF561, ZNF92

Column: 41467_2021_26612_MOESM5_ESM.xlsx-SupplementaryData3-DEgenes_AD1E-GeneName
Caption: Supplementary Data 3
Genes (499): A4GALT, ABCA12, ABCB8, ABHD17C, ACADVL, ADAM15, ADAM8, ADGRE5, ADGRL2, ADI1, AGPAT2, AGPAT4, AGR2, AHNAK, AIDA, AJUBA, AKAP12, AKR1B10, ALDH1L2, ALDH3B1, ALOX15B, ALPG, ALPK1, ALS2CL, ANKRD65, ANO9, ANTXR1, ANXA1, ANXA11, APOD, APOL3, AQP3, ARAP3, ARFGEF1, ARHGAP24, ARHGAP26, ARHGAP28, ARHGEF1, ARHGEF28, ARL4C, ATF3, ATOSB, ATP2A3, ATP2B3, ATP6V1C2, ATP8B2, ATP8B3, AVPI1, AZGP1, B4GALT1, BAIAP2L2, BAMBI, BLOC1S1, BMF, BST2, BTG1, BTNL9, C1orf167, C2orf15, CABLES1, CADM1, CALHM2, CAPG, CC2D2A, CCDC184, CCK, CCNP, CD109, CD164L2, CD44, CD55, CDA, CDCP1, CDH2, CDK14, CEACAM16, CELSR2, CEMIP, CEP126, CEP68, CES3, CFAP73, CHRD, CHRM3, CHRNA4, CHRNE, CHST2, CKMT1B, CLCF1, CLDN7, CLIC1, COBL, COLEC12, CORO6, COX6B2, CPT1C, CREB3L1, CRISPLD1, CRYAB, CSPG4, CSRNP2, CSTPP1, CYB5A, CYFIP2, CYP26B1, CYP3A5, CYP4B1, CYP4F12, CYP4F22, CYP4F3, DCP2, DENND2C, DENND2D, DEPTOR, DGKA, DGKQ, DLC1, DLL1, DLX5, DMKN, DMRTA1, DNAH5, DNHD1, DOCK6, DQX1, DSG2, DSP, DUSP2, EDIL3, EFNB1, EHBP1L1, ELMO3, EMP1, EMP2, ENOSF1, ENTPD8, EPS8L1, EPS8L3, ERBB2, ERBB3, ERRFI1, EVA1A, EXT1, FAIM2, FAM114A1, FAM117B, FAM171B, FAM177B, FASTK, FBLIM1, FGF13, FGFBP1, FIBCD1, FOLR1, FSD1, FSTL3, FUT4, FXYD3, GABBR1, GADD45A, GDAP1, GFI1, GFY, GIPR, GJB1, GJB3, GJB4, GJB5, GLRB, GPC6, GPD1L, GPR157, GPRC5A, GPX2, GREP1, GRIA2, GRIP2, GSN, H2BC21, HHIPL2, HIP1, HMGN2, HR, HS3ST6, HSBP1L1, HSH2D, HSPA2, HYAL1, IER5, IL11, IL1RN, IL6R, INAVA, INF2, IQANK1, IQGAP2, IQGAP3, ITGA3, ITGA5, ITGA7, ITGB4, ITPR3, JUNB, KALRN, KANSL2, KCNH4, KCNK1, KCNN4, KIRREL2, KITLG, KLF13, KLF5, KLF6, KLHL23, KLK1, KLK10, KLK11, KLK13, KLK14, KLK2, KLK7, KRT14, KRT15, KRT16, KRT18, KRT19, KRT6A, KRTCAP3, LAD1, LAMB3, LAMC3, LANCL3, LAT2, LATS1, LBH, LCP1, LDLR, LEF1, LFNG, LGALS7, LGALS7B, LGR4, LGR5, LIFR, LIMCH1, LMNA, LPAR3, LPAR5, LPCAT4, LTBP4, LY6G6C, LYNX1, LYPD5, MALL, MAMSTR, MAN1A1, MAOB, MAP3K6, MAPK15, MARCKSL1, MBLAC2, MBOAT2, MDFI, MEF2D, MEX3A, MIA3, MICAL2, MID1, MISP, MMP1, MMRN2, MPIG6B, MROH7, MSN, MST1R, MTUS1, MUC15, MUC2, MUC5B, MVB12B, MVP, MYADM, MYCL, MYEOV, MYH14, MYO15A, MYO1A, MYO1C, MYORG, MYRF, NAAA, NAB1, NDFIP1, NECTIN4, NEURL1B, NFATC2IP, NGEF, NIBAN2, NKAIN2, NKX3-1, NLN, NLRX1, NOSTRIN, NOTCH3, NOTUM, NPR1, NR2F1, NR3C2, NR4A1, NRP1, NUDT4, NWD2, OAF, OBSCN, OGDH, OLFML2A, ONECUT3, OSBPL5, OSER1, OTULINL, OXCT1, OXTR, PAIP1, PARD3, PBX3, PCDH18, PCDHGA9, PDGFC, PDXK, PEAK1, PELI2, PHLDA2, PID1, PKP1, PLCD3, PLEC, PLEKHA6, PLIN2, PLK2, PLLP, PLPP2, PLXDC2, PLXNB2, POF1B, POLD4, POU3F2, PPM1N, PPP1CB, PPP1R1B, PREX2, PRICKLE3, PRKCG, PRODH, PRRX2, PSPH, PTAFR, PTGDS, PTK6, RAET1E, RAET1L, RAPGEFL1, RARB, RARG, RASA3, RASAL1, RASGEF1A, RASSF3, RCN2, RDH5, REEP1, RGS11, RIMS1, ROBO1, RORB, RTKN, RYR1, S100A10, S100A11, S100A14, S100A16, S100A2, S100A4, S100A6, S100P, SACK1E, SAMD11, SAP30L, SCGB2A2, SDC1, SDCBP2, SEL1L3, SEMA3D, SEMA6A, SERPINB5, SERPINF1, SERTAD1, SESN3, SFMBT1, SFN, SGMS1, SH2D3A, SH3TC2, SHC1, SIPA1, SIX2, SIX4, SLC16A9, SLC26A5, SLC27A1, SLC2A10, SLC2A4, SLC35F1, SLC44A4, SLC4A9, SLC52A3, SLC66A2, SLC67A1, SLC7A8, SLFN13, SLIT2, SLPI, SMARCE1, SMPD3, SNCG, SOCS2, SP100, SPTSSB, SSBP2, ST3GAL4, STARD10, STARD4, STIM1, SUMO3, SYNC, SYP, SYT5, SYT7, SYTL4, SYTL5, TACC2, TAF9B, TAS2R20, TBATA, TERF2IP, TEX35, TGM3, THEMIS2, THRB, THSD7A, TIA1, TIMP1, TINCR, TLCD3B, TLDC2, TMBIM1, TMC7, TMEM106B, TMEM150C, TMEM171, TMEM94, TMT1A, TMT1B, TNFRSF12A, TNFRSF18, TNNC1, TNNT1, TNS2, TP53I11, TRAK1, TRIM29, TRIM9, TSC22D1, TSPYL4, TTC39A, TUBB6, UBE2N, UBE2V1, UNC13A, USP46, UTS2B, VASP, VCL, VDR, VILL, VSIG10L, VSIR, VWA7, YBX2, ZBTB7B, ZC3H12A, ZG16B, ZIC2, ZIC5, ZNF217, ZNF22, ZNF254, ZNF33B, ZNF561, ZNF92

Column: 41467_2021_26612_MOESM3_ESM.xlsx-Sheet1-Supplementary_Data_1_Gene_Signatures
Caption: and mass spectrometry of endogenous proteins (RIME) with a validated AR antibody in DHT-treated R**1**  Supplementary Data 1
Genes (95): ABCD4, ACOT11, ACTN4, ADORA2B, ALDH3A1, ALS2CL, ANXA4, BORA, CACNA1E, CDCA2, CDK18, CHRNA3, CRYBG2, CST6, DDB2, DGKA, DHRS9, DLX4, DMKN, DNM2, DPP8, FGFBP1, FHIP2B, FUT2, GDPD3, GPR87, GRB7, HAP1, HRH1, IGF2BP2, INF2, INTS9, IRF3, ITGA2, ITGB4, ITPKA, IVL, KCTD17, KRT10, KRT17, KRT5, KRT6A, LY6G6C, MAP3K6, MAP3K9, MPZL2, MSLN, MST1R, MUC15, MYEOV, MYH14, MYO15B, NKD1, NTF4, P2RY2, PDE4C, PI3, PKM, PLA2G10, PLAC1, PLCD3, POU2F3, PPIC, PSORS1C1, PTPRK, QSOX1, RBMS2, REEP4, ROBO3, SACK1B, SH3RF2, SLC13A2, SLC14A2, SLC16A13, SLFN13, SLITRK3, SMAD3, SNTB1, SPRR1B, SPRR3, ST6GALNAC1, TENT5B, TGM1, TMEM40, TNNT2, TNS4, TRPM3, TRPV4, TUBG2, ULBP2, VILL, VSNL1, WIPF2, YIPF2, ZNF160

Column: 41467_2021_26612_MOESM3_ESM.xlsx-Sheet1-Unnamed_1
Caption: and mass spectrometry of endogenous proteins (RIME) with a validated AR antibody in DHT-treated R**1**  Supplementary Data 1
Genes (108): AADAT, ACYP2, ADGRL4, ADO, ADSL, ANKH, AP1AR, ARFGEF3, ATP6V1G1, BLOC1S6, BORCS7, BTG2, CACNA1D, CASD1, CCDC159, CD302, COA5, COQ8A, COX18, CPE, CPNE4, CRBN, CUL4B, CUL5, DDX17, DDX21, DLX1, DMXL1, DNAJB9, ECE1, EMCN, ERG, ERLEC1, ETFRF1, F3, FAM110B, GABRB3, GNPAT, GOLM2, GREB1, HIKESHI, HSPA5, IKZF5, INHBB, KCNG3, LONRF2, MED17, MPC2, MRPL16, MRPL33, MRPL50, MTMR6, NARS2, NDUFAF4, NDUFV2, NIPSNAP3A, NIPSNAP3B, NUCB2, OSTC, PDIA3, PDIA5, PEX5, PLA2G7, PODXL2, PPA1, PRXL2C, RAB18, RABGGTB, RAI2, RALGAPA2, RHOJ, RIPK2, RNF14, RNF144A, RNF41, RPL15, RPL41, RWDD1, SCOC, SEC11C, SEC22C, SETMAR, SFT2D3, SLC25A42, SMCO4, SNAP91, SNX22, SPOCK1, STK39, TCEANC, TFAM, THSD7A, TM4SF18, TMCO1, TMEM126A, TMEM245, TRAM1, TRMO, TSNAX, TTC19, TUSC1, UNC13B, UTRN, VMA12, ZHX1, ZNF25, ZNF263, ZNF776

Column: 41467_2021_26612_MOESM3_ESM.xlsx-Sheet1-Unnamed_2
Caption: and mass spectrometry of endogenous proteins (RIME) with a validated AR antibody in DHT-treated R**1**  Supplementary Data 1
Genes (29): CAV1, CAV2, CCN1, CLU, CRYAB, DEFB1, DKK1, DST, EDN1, F3, FHL2, HBEGF, HSPA1A, HSPA1B, KRT14, KRT15, KRT17, KRT5, MYC, MYL9, PALLD, PHLDA1, RGCC, S100A2, SERPINF1, STK17A, TAGLN, TIMP3, ZFP36L2

Column: 41467_2021_26612_MOESM3_ESM.xlsx-Sheet1-Unnamed_3
Caption: and mass spectrometry of endogenous proteins (RIME) with a validated AR antibody in DHT-treated R**1**  Supplementary Data 1
Genes (99): ANK2, AOC1, ARHGDIG, ASCL1, ASGR2, ASPNAT, B3GALT2, BSN, C11orf16, CADPS, CALCA, CCDC187, CDK5R2, CELF3, CEND1, CHGA, CRMP1, CXCR5, DAB1, DDC, DUSP26, ELAVL4, EPHB1, FGF14, FIBCD1, FOXA2, FXYD6, GPR55, GRIN3A, GRP, HCN2, HEPACAM2, HTR3C, INA, INSM1, IQSEC3, ISX, JAKMIP2, KCNB2, KCNJ12, KCNJ6, KIF1A, KLK12, LCN15, LINGO2, LY6H, MAOB, MAP1A, MS4A8, NDST4, NELL1, NELL2, NKAIN2, NOL4, NPPA, NR0B2, NRSN1, NRXN1, PCSK1, PCSK2, PEX5L, PHGR1, PKD2L1, PPFIA2, PTPRN, RAB39B, RBFOX1, RGS7, RIIAD1, SCG2, SCG3, SCG5, SCGN, SCN3A, SHISAL1, SLC18A1, SLC35D3, SLC38A11, SLC8A1, SNAP25, SORCS1, SPX, SRRM4, ST18, ST8SIA5, STMN2, SYN3, SYP, SYT1, SYT11, SYT13, SYT4, TAAR1, TAGLN3, TMEM176A, TMEM176B, TPH1, UCHL1, ZACN

Column: 41467_2021_26612_MOESM3_ESM.xlsx-Sheet1-Unnamed_4
Caption: and mass spectrometry of endogenous proteins (RIME) with a validated AR antibody in DHT-treated R**1**  Supplementary Data 1
Genes (67): ABHD2, ACP3, ADIRF, AGR2, ALDH1A3, AZGP1, B2M, BACE2, CD24, CIB1, CLDN3, CPE, DBI, DHRS7, DSC2, ELF3, ELOVL5, FDPS, FXYD3, GADD45B, GOLM1, H2AJ, HMGCS1, IL6ST, INSIG1, JUN, KLK2, KLK3, KLK4, LMO7, MSMB, MT1E, MT1F, MT1G, MT2A, NDRG1, NKX3-1, NPDC1, PLA2G2A, PLPP1, PMEPA1, PPP3CA, PSCA, RAB27B, RASEF, RDH11, RNF144B, RPS27L, SAT1, SEC11C, SERF2, SLC12A2, SLC39A6, SLC44A4, SMIM14, SORD, SPINK1, STEAP2, TFF1, TMC5, TMPRSS2, TPD52, TSC22D1, TSPAN8, TXNIP, UQCRQ, ZG16B

Column: 41467_2021_26612_MOESM3_ESM.xlsx-Sheet1-Unnamed_5
Caption: and mass spectrometry of endogenous proteins (RIME) with a validated AR antibody in DHT-treated R**1**  Supplementary Data 1
Genes (31): ASF1B, ASPM, BIRC5, BUB1B, CDC20, CDCA3, CDCA8, CDK1, CDKN3, CENPF, CENPM, CEP55, DLGAP5, DTL, FOXM1, KIF11, KIF20A, MCM10, NUSAP1, ORC6, PBK, PCLAF, PLK1, PRC1, PTTG1, RAD51, RAD54L, RRM2, SKA1, TK1, TOP2A

Column: 41467_2021_26612_MOESM3_ESM.xlsx-Sheet1-Unnamed_6
Caption: and mass spectrometry of endogenous proteins (RIME) with a validated AR antibody in DHT-treated R**1**  Supplementary Data 1
Genes (37): ACOT11, ADORA2B, ALS2CL, ANXA4, DGKA, DMKN, DNM2, FGFBP1, FHIP2B, GDPD3, GRB7, INF2, IRF3, ITGB4, ITPKA, KCTD17, KRT6A, MAP3K6, MST1R, MUC15, MYH14, MYO15B, NTF4, PDE4C, PLCD3, POU2F3, PSORS1C1, QSOX1, RBMS2, ROBO3, SH3RF2, SLC16A13, SLITRK3, SMAD3, ST6GALNAC1, TENT5B, VILL

Column: 41467_2021_26612_MOESM3_ESM.xlsx-Sheet1-Unnamed_7
Caption: and mass spectrometry of endogenous proteins (RIME) with a validated AR antibody in DHT-treated R**1**  Supplementary Data 1
Genes (19): ABCC4, ACSL3, ADAM7, C1orf116, CENPN, EAF2, ELL2, FKBP5, GNMT, HERC3, KLK2, KLK3, MAF, MED28, NKX3-1, NNMT, PMEPA1, PTGER4, ZBTB10

Column: 41467_2021_26612_MOESM3_ESM.xlsx-Sheet1-Unnamed_8
Caption: and mass spectrometry of endogenous proteins (RIME) with a validated AR antibody in DHT-treated R**1**  Supplementary Data 1
Genes (16): ACTB, ALAS1, B2M, GAPDH, GUSB, HMBS, HPRT1, PGK1, PPIA, RPL13A, RPLP0, SDHA, TBP, TFRC, TUBB, YWHAZ

Column: 41467_2021_26612_MOESM8_ESM.xlsx-SupplementaryData6-DEgenes_D567-GeneID
Caption: In ChIP-seq experiments, KLF5/AR common sites displayed co-localization of KLF5 and ARv5**6**  Supplementary Data 6
Genes (257): A4GALT, AGPAT2, AGT, AIDA, ALCAM, ALDH1L2, ALDH3B1, ALPG, ALS2CL, AMZ1, APLP2, APOL3, AQP3, ARAP3, ARHGAP27, ARHGEF39, ARRB1, ASS1, ATP2A3, ATP2B4, B4GALNT2, BANK1, BEST2, C9orf152, CACNB4, CAPN1, CASP6, CAST, CCBE1, CCNP, CD44, CDA, CDH18, CDH3, CDKN2D, CHDH, CHMP3, CHN1, CHRM1, CHRNA4, CHST15, CKMT1B, CLDN7, COBL, COBLL1, COL17A1, CORO2A, CROCC2, DENND2D, DNAJC22, DOCK4, DSG2, DSP, DUOX1, DUSP2, EBF3, EDIL3, ELAPOR1, ELL2, ELN, EPHB3, ERBB2, ERBB3, ESRP2, FAM20C, FGD4, FGFR3, FRZB, FSTL3, FXYD3, FXYD4, FXYD5, GADD45A, GALNT12, GATA2, GFPT1, GGCT, GJB1, GJB3, GJB4, GJB5, GNAS, GPC1, GPNMB, GPX2, GUCY2D, HES2, HID1, HK1, HMGCS1, HOXC6, HSPB8, HYAL1, IGFBP3, IL1R1, ITGA2, ITGA3, ITGA6, ITPR2, ITPR3, JAK2, KCNH2, KCNH3, KIF21B, KIFC3, KLF5, KLHL17, KLHL30, KLK11, KLK13, KLK14, KLK4, KRT14, LAMB2, LAMB3, LFNG, LGALS7, LGALS7B, LGR6, LMAN1L, LMNA, LMO1, LPAR3, LPAR5, LRFN2, MAOA, MAP3K6, MAP6, MB, METRNL, MFAP3, MGLL, MGMT, MICAL1, MIMS2, MISP, MLPH, MUC15, MVP, MYL6B, MYO1A, NCAM2, NECTIN4, NELL2, NHSL1, NIBAN2, NOD2, NOTCH3, NPR3, NPTXR, NUDT21, NXPE3, OSBPL10, PALLD, PATJ, PCDH1, PDIA2, PEA15, PITPNM3, PLCB4, PLCH2, PLXNA3, PLXNB2, PNPLA7, POF1B, PPL, PPP1R1B, PPP2R2C, PPP3CB, PREX1, PRKRA, PRODH, PROM2, PRPH, PTGR3, PTPRU, PWWP3A, PXDN, RAB27B, RAB3B, RAB3D, RAPGEFL1, RASAL1, RBBP5, RCAN3, RGS11, ROR1, RORC, RPH3AL, RPS6KA1, RUNX1, S100A14, S100A16, S100A4, S100P, SDC1, SEC23A, SERPINB5, SLC12A6, SLC1A2, SLC23A3, SLC25A22, SLC26A6, SLC2A10, SLC44A4, SLC52A3, SLC75A1, SLPI, SNCG, SOX9, SP100, SPATA18, SPDEF, SPOCK1, SQLE, SSH3, ST14, STAB1, STAC, STARD10, STIM1, STMN1, STXBP5L, SYK, SYT7, SYTL5, TBATA, TCEA1, TENT5B, TFE3, TGFA, TGFBR1, TGM3, TINCR, TMCC2, TMEM178B, TMEM87B, TNNC1, TRIM29, TSC22D3, TSEN15, TSPAN1, UBE2C, UNC13A, USP8, UTS2B, VPS13D, VWA7, WAS, WASF2, WASHC2C, WNT9A, ZBTB8B, ZFAT, ZG16B, ZNF22, ZSCAN1

Column: 41467_2021_26612_MOESM8_ESM.xlsx-SupplementaryData6-DEgenes_D567-GeneName
Caption: In ChIP-seq experiments, KLF5/AR common sites displayed co-localization of KLF5 and ARv5**6**  Supplementary Data 6
Genes (257): A4GALT, AGPAT2, AGT, AIDA, ALCAM, ALDH1L2, ALDH3B1, ALPG, ALS2CL, AMZ1, APLP2, APOL3, AQP3, ARAP3, ARHGAP27, ARHGEF39, ARRB1, ASS1, ATP2A3, ATP2B4, B4GALNT2, BANK1, BEST2, C9orf152, CACNB4, CAPN1, CASP6, CAST, CCBE1, CCNP, CD44, CDA, CDH18, CDH3, CDKN2D, CHDH, CHMP3, CHN1, CHRM1, CHRNA4, CHST15, CKMT1B, CLDN7, COBL, COBLL1, COL17A1, CORO2A, CROCC2, DENND2D, DNAJC22, DOCK4, DSG2, DSP, DUOX1, DUSP2, EBF3, EDIL3, ELAPOR1, ELL2, ELN, EPHB3, ERBB2, ERBB3, ESRP2, FAM20C, FGD4, FGFR3, FRZB, FSTL3, FXYD3, FXYD4, FXYD5, GADD45A, GALNT12, GATA2, GFPT1, GGCT, GJB1, GJB3, GJB4, GJB5, GNAS, GPC1, GPNMB, GPX2, GREP1, GUCY2D, HES2, HID1, HK1, HMGCS1, HOXC6, HSPB8, HYAL1, IGFBP3, IL1R1, ITGA2, ITGA3, ITGA6, ITPR2, ITPR3, JAK2, KCNH2, KCNH3, KIF21B, KIFC3, KLF5, KLHL17, KLHL30, KLK11, KLK13, KLK14, KLK4, KRT14, LAMB2, LAMB3, LFNG, LGALS7, LGALS7B, LGR6, LMAN1L, LMNA, LMO1, LPAR3, LPAR5, LRFN2, MAOA, MAP3K6, MAP6, MB, METRNL, MFAP3, MGLL, MGMT, MICAL1, MIMS2, MISP, MLPH, MUC15, MVP, MYL6B, MYO1A, NCAM2, NECTIN4, NELL2, NHSL1, NIBAN2, NOD2, NOTCH3, NPR3, NPTXR, NUDT21, NXPE3, OSBPL10, PALLD, PATJ, PCDH1, PDIA2, PEA15, PITPNM3, PLCB4, PLCH2, PLXNA3, PLXNB2, PNPLA7, POF1B, PPL, PPP1R1B, PPP2R2C, PPP3CB, PREX1, PRKRA, PRODH, PROM2, PRPH, PTGR3, PTPRU, PXDN, RAB27B, RAB3B, RAB3D, RAPGEFL1, RASAL1, RBBP5, RCAN3, RGS11, ROR1, RORC, RPH3AL, RPS6KA1, RUNX1, S100A14, S100A16, S100A4, S100P, SDC1, SEC23A, SERPINB5, SLC12A6, SLC1A2, SLC23A3, SLC25A22, SLC26A6, SLC2A10, SLC44A4, SLC52A3, SLC75A1, SLPI, SNCG, SOX9, SP100, SPATA18, SPDEF, SPOCK1, SQLE, SSH3, ST14, STAB1, STAC, STARD10, STIM1, STMN1, STXBP5L, SYK, SYT7, SYTL5, TBATA, TCEA1, TENT5B, TFE3, TGFA, TGFBR1, TGM3, TINCR, TMCC2, TMEM178B, TMEM87B, TNNC1, TRIM29, TSC22D3, TSEN15, TSPAN1, UBE2C, UNC13A, USP8, UTS2B, VPS13D, VWA7, WAS, WASF2, WASHC2C, WNT9A, ZBTB8B, ZFAT, ZG16B, ZNF22, ZSCAN1
